Paper: PMC10566044
Gene lists read by software from the paper's tables and supplementary files (Rummagene). Names were converted to human gene symbols, whatever the organism studied; row order is not kept.

Column: 12872_2023_3511_MOESM3_ESM.xlsx-Sheet1-Supplementary_Material_3_259_Ferroptosis-related_genes
Caption: There were 676 differentially expressed genes (DEGs) between CTEPH and Control from GSE1**3**  Additional file 3: Supplementary Material 3. 259 Ferroptosis-related genes
Genes (240): ABCC1, ACO1, ACSF2, ACSL3, ACSL4, ACVR1B, AGPAT3, AIFM2, AKR1C1, AKR1C2, AKR1C3, ALB, ALOX12, ALOX12B, ALOX15, ALOX15B, ALOX5, ALOXE3, ANGPTL7, ANO6, ARRDC3, ASNS, ATF3, ATF4, ATG13, ATG16L1, ATG3, ATG4D, ATG5, ATG7, ATM, ATP5MC3, ATP6V1G2, AURKA, BACH1, BAP1, BECN1, BID, BMAL1, BNIP3, BRD4, CA9, CAPG, CARS1, CAV1, CBS, CD44, CDKN1A, CDKN2A, CDO1, CEBPG, CHAC1, CHMP5, CHMP6, CISD1, CISD2, CS, CXCL2, CYBB, DDIT3, DDIT4, DNAJB6, DPP4, DRD4, DRD5, DUOX1, DUOX2, DUSP1, EGFR, EGLN2, EIF2AK4, EIF2S1, ELAVL1, EMC2, ENPP2, EPAS1, FADS2, FANCD2, FBXW7, FH, FLT3, FTH1, FTL, FTMT, G6PD, GABARAPL1, GABARAPL2, GABPB1, GCH1, GCLC, GDF15, GLS2, GOT1, GPT2, GPX2, GPX4, HAMP, HAVCR1, HBA1, HELLS, HERPUD1, HIC1, HIF1A, HILPDA, HMGB1, HMOX1, HNF4A, HRAS, HSD17B11, HSF1, HSPA5, HSPB1, IDH1, IFNG, IL33, IL6, IREB2, ISCU, JDP2, JUN, KEAP1, KLHL24, KRAS, LAMP2, LONP1, LPCAT3, LPIN1, LURAP1L, MAFG, MAP1LC3A, MAP3K5, MAPK1, MAPK14, MAPK3, MAPK8, MAPK9, MIOX, MT1G, MT3, MTDH, MTOR, MUC1, MYB, NCF2, NCOA4, NF2, NFE2L2, NFS1, NGB, NNMT, NOS2, NOX1, NOX3, NOX4, NOX5, NQO1, NRAS, OTUB1, OXSR1, PANX1, PCK2, PEBP1, PGD, PHKG2, PIK3CA, PLIN2, PLIN4, PML, PRDX1, PRDX6, PRKAA1, PRKAA2, PROM2, PSAT1, PTGS2, RB1, RELA, RGS4, RIPK1, RPL8, RRM2, SAT1, SCD, SCP2, SELENOS, SESN2, SETD1B, SIRT1, SLC1A4, SLC1A5, SLC2A1, SLC2A12, SLC2A14, SLC2A3, SLC2A6, SLC2A8, SLC38A1, SLC3A2, SLC40A1, SLC7A11, SLC7A5, SNX4, SOCS1, SP1, SQSTM1, SRC, SRXN1, STAT3, STEAP3, STMN1, TF, TFAP2C, TFR2, TFRC, TGFBR1, TLR4, TMBIM4, TNFAIP3, TP53, TP63, TRIB3, TSC22D3, TUBE1, TXNIP, TXNRD1, UBC, ULK1, ULK2, VDAC2, VEGFA, VLDLR, WIPI1, WIPI2, XBP1, YWHAE, YY1AP1, ZEB1, ZFP36, ZFP69B, ZNF419

Column: 12872_2023_3511_MOESM2_ESM.xlsx-Sheet1-Supplementary_Material_2_676_DEGs_between_CTEPH_and_Control_group
Caption: extracted 676 differentially expressed genes (DEGs) between CTEPH and Control from GSE130391 database using GEO**2**  Additional file 2: Supplementary Material 2. 676 DEGs between CTEPH and Control group
Genes (588): ABCA12, ABCG1, ABHD12, ABHD17C, ABO, ABRAXAS1, ACKR1, ACP5, ADCY1, ADD3, ADGRA3, ADK, ADORA1, AJUBA, AKAP7, ALG5, ALOX5, AMFR, ANKRA2, ANKRD33B, ANKRD37, ANKRD44, ANKRD50, ANKZF1, ANO5, AP2A1, APAF1, APP, APPL2, AQP9, ARAP2, ARGLU1, ARHGAP26, ARHGDIA, ARHGEF1, ARID1A, ARL15, ARL4C, ARRDC3, ASTN2, ATF5, ATF6B, ATG16L2, ATM, ATP2A2, ATP8A1, ATP8B1, BANF1, BATF, BBIP1, BCHE, BCL11A, BCL2L1, BCR, BHLHE41, BLVRA, BNIP3, BNIP3L, BRD4, BRK1, BTBD7, BTG1, BTN3A3, BUB1, C11orf96, C16orf54, C1RL, C5AR1, CACNB2, CAMK2D, CARMIL1, CAST, CASZ1, CBX5, CCDC152, CCL4, CCND1, CCNG2, CCNL1, CD200, CD24, CD38, CD69, CD83, CDC42SE2, CDCA7, CDH11, CDK1, CDKAL1, CDKN2C, CEP192, CEP57, CHKA, CHST15, CIAO1, CLDN11, CLEC2B, CLIP2, CLMN, CMKLR1, CNOT3, COA7, CPOX, CRK, CRTAP, CSNK1D, CSPP1, CST3, CSTA, CTSC, CXCL12, CXCL13, CYCS, CYP1B1, CYTH3, DAPK1, DCAF8, DDR2, DERL3, DHRS3, DICER1, DIDO1, DLGAP1, DMKN, DMPK, DNAJC10, DNAJC21, DNASE1L3, DNLZ, DOT1L, DRAM1, DSC2, DSC3, DSG2, DTX4, DYRK2, EDNRB, EEF1D, EFEMP2, EFNA5, EFNB2, EGLN1, EGR1, EIF4G1, EIF5A2, EMB, EMC7, EME1, EML4, EMP3, EMX1, ENO1, EP400, EPAS1, EPB41L2, EPHA4, ERMP1, ETV7, EXOSC6, F2R, F7, FAM114A1, FAM131A, FAM169A, FAM171A1, FAM171B, FAM174B, FAM76B, FARP1, FASN, FASTKD4, FBRS, FBXL18, FCER2, FCRL2, FERMT2, FEZ1, FHOD3, FILIP1, FJX1, FLI1, FLOT1, FLRT3, FMNL3, FOS, FOXG1, FOXP4, FRMD4A, FRMD6, FSCN1, FUT4, FZD7, GABRA4, GATM, GIMAP8, GJC1, GLIS3, GNA15, GOLM1, GOSR2, GPCPD1, GPR132, GPR146, GPSM3, GRIN2A, GRINA, GTSF1, GUCY1A1, GUCY1B1, H2BC12L, H3C7, HCK, HECW2, HILPDA, HIP1, HIVEP3, HLA-DQB1, HMOX1, HMX2, HNF4G, HOOK3, HS3ST3B1, HSDL2, HSP90B1, ICOS, IFIH1, IGF1, IGFBP3, IGK, IL17RB, IL1R1, IL1R2, IL4, IL6ST, IL7R, IMPA2, ING2, INSIG2, IQGAP3, IRS2, ITGB2, ITGB3, ITGB8, ITM2B, IVNS1ABP, JUN, JUND, KALRN, KBTBD3, KBTBD6, KCNJ2, KCNK5, KCNN2, KCNN3, KDELR3, KDM3A, KDM4C, KIF21A, KIF26B, KISS1R, KIZ, KL, KLF9, KMO, KMT2D, KPNA4, LARP1, LARP4, LATS2, LGALS8, LHX2, LIMD1, LIPG, LLPH, LMO2, LMO3, LNPK, LPAR1, LPGAT1, LRP12, LRP6, LRRC34, LRRCC1, LRRFIP1, LSS, MAB21L3, MAL, MAN2A1, MAP7D2, MARS2, MARVELD2, MAT2A, MATCAP1, MAZ, MBNL2, MCTP2, MDFIC, MDM2, MEF2A, METTL15, METTL9, MFSD12, MFSD2A, MGA, MICAL3, MLF1, MOB1B, MPEG1, MROH1, MRPS15, MSH3, MTPN, MTSS1, MUC13, MUC19, MXI1, MYBL1, MYO6, MYOF, MYRF, N4BP2L1, NABP1, NCF2, NCOA5, NDUFAF4, NETO2, NFATC2, NFIB, NFKB2, NHLRC3, NMT1, NOL3, NOL4, NPHP3, NR2F2, NR4A3, NRCAM, NRG2, NUCKS1, NUDCD2, NUFIP2, NUP98, OCLN, OGT, OSBPL5, OTP, OXTR, P2RY1, P3H2, P4HA1, PAG1, PAM, PAPLN, PAPSS2, PARL, PARM1, PCGF1, PCMTD1, PDK1, PFKFB4, PFN2, PGK1, PGRMC2, PHLDA1, PHYH, PIEZO2, PIGX, PIK3C2B, PIK3R5, PKIA, PKN1, PLA1A, PLA2G12A, PLAGL2, PLAUR, PLCXD1, PLD1, PLEKHA2, PLEKHA8, PLOD2, PLPP3, PLS3, PLXNA1, PNN, POFUT4, POGLUT1, PPFIA4, PPP1R10, PPP1R3B, PPRC1, PRKD2, PRLR, PRR18, PRRX1, PRTFDC1, PSMA5, PSMA8, PSME3, PSPC1, PTGER2, PTGS2, PTPN13, PTPN22, PTPRC, PTPRO, RAB12, RAB2A, RAB30, RAB3B, RAB40B, RADX, RALGPS2, RASGEF1A, RAVER1, RB1, RBM8A, RBMS1, RCBTB2, RELB, RGMB, RHOB, RIMBP2, RMI2, RNASET2, RND3, RNF103, RNF125, RNF180, RNF24, RPAIN, RPL14, RPL27A, RPL37A, RPL38, RPLP2, RPS11, RRAGC, RTL6, RUNX2, SAMTOR, SAP30, SATB1, SCAF11, SDAD1, SDCCAG8, SDHAF4, SEC24D, SEL1L3, SEPTIN7, SERPINB1, SERPINB2, SERPINE1, SFXN3, SGMS2, SIPA1L1, SIT1, SIX3, SKIL, SLC10A2, SLC18B1, SLC24A1, SLC2A13, SLC2A3, SLC43A2, SLC47A1, SLC4A7, SLC6A4, SMCHD1, SNCA, SNN, SNRPE, SNX16, SON, SOX9, SPEN, SPICE1, SPRY1, SSTR2, ST3GAL6, STEAP1, STK4, STRN4, STXBP6, SUCLG2, SUGT1, SYNPO2L, SYS1, TAF13, TAF6L, TARS3, TASOR, TBC1D30, TBC1D8B, TBCK, TBXT, TCF3, TENT5C, TEX9, TFAP2B, TFRC, TGFB1, TGS1, THAP5, TINAG, TK1, TLCD1, TLNRD1, TM6SF1, TMEFF2, TMEM107, TMEM119, TMEM176B, TMEM217, TMEM33, TMEM45A, TMEM87B, TMTC1, TNFAIP6, TNFAIP8, TNFRSF10D, TNFRSF11B, TNFRSF19, TNFSF15, TOX, TOX3, TP53INP1, TPD52, TRAF1, TRAPPC9, TRERF1, TRIB1, TRIB2, TRIM6, TRIP10, TSC22D2, TSPAN12, TTLL11, TUBG2, UACA, UFL1, UHMK1, ULK2, USB1, USP28, USP36, UTP15, VAMP4, VDAC3, VDR, VPREB3, VSIR, VWA5A, WASF1, WNT10A, WNT2, WSB1, WWOX, WWP2, XCL1, YBX3, YEATS2, YTHDC1, YWHAE, ZBED2, ZBTB18, ZBTB7A, ZBTB8A, ZC3H12C, ZCCHC14, ZFP3, ZFP57, ZFP69B, ZGRF1, ZMYM6, ZNF132, ZNF160, ZNF200, ZNF25, ZNF292, ZNF395, ZNF404, ZNF503, ZNF644, ZNF652, ZNF654, ZNF677, ZNF800, ZYX

Column: 12872_2023_Article_3511.nxml--Gene
Caption: There were 676 differentially expressed genes (DEGs) between CTEPH and Control from GSE**1**  17 Ferroptosis-related biomarkers of Ferroptosis and DEGsHMOX1EPAS1YWHAEJUNULK2BRD4NCF2ZFP69BPTGS2RB1ATMBNIP3TFRCALOX5ARRDC3SLC2A3HILPDA
Genes (17): ALOX5, ARRDC3, ATM, BNIP3, BRD4, EPAS1, HILPDA, HMOX1, JUN, NCF2, PTGS2, RB1, SLC2A3, TFRC, ULK2, YWHAE, ZFP69B
